Paper: PMC6245756
Source: Rummagene, which extracts columns of genes from supplementary tables. Genes are given as human symbols even where the study used another organism, and not in the table's order.

Column: 40104_2018_297_MOESM1_ESM.docx-0-Acronym
Caption: same RNA extraction used for RNA-Seq analysis. The synthesis of cDNA was performed from **1**  List of the genes used for RNA-Seq validation in this study. (DOCX 15 kb)
Genes (7): CSRP3, FASN, SCD, ELOVL6, THBS1, HPRT1, B2M

Column: 40104_2018_297_MOESM3_ESM.xlsx-All_DEGs-Symbol
Caption: total number of reads obtained are reported in Additional file 2. A total of 89**3**  Complete list of differentially expressed genes in each diet comparison. (XLSX 146 kb)
Genes (666): TNPO3, DOT1L, PKM, MYL1, ATP1A1, CAPNS1, NES, RPL24, CCN1, UBA1, FKBP8, NEURL1, ATP5F1E, EIF3B, RAPGEF1, SNU13, DENND4B, BTBD6, RPL21, AGO4, NEK7, ARID5B, ELOVL6, MICOS10, CASTOR2, SCD, RPL6, CCDC80, LAPTM5, HSPA6, RPS18, PPP3R1, SYNPO, SERPINH1, IDH3A, COQ9, EIF4B, PDLIM7, P2RX5, STIP1, MYOZ1, RPL13, TFEB, CCT7, LRRC42, ABCF1, ZNF106, RPS5, TECR, RPL26, PPM1A, DCN, DEDD, RPS21, RAF1, RPL9, TMEM147, TMEM9B, FITM1, LAMP1, TEX261, MYBPH, BABAM1, RPL10, STK25, COL1A2, MYH7B, MLF1, UBE2D4, CACNB1, MYO18B, VAPA, TUBA4A, FBXO31, RPL13A, JTB, RYR1, BCL2L13, TNIP1, KARS1, MRPL37, MAPRE3, MYBBP1A, FCGRT, MDM2, PSMC4, UBB, PEBP4, EEF1B2, NRDC, APP, UBA52, HDGF, ADSS1, AK1, OPTN, GOT2, FRAS1, MRPL17, POLR3D, IPO13, TNNC2, HDLBP, E2F6, PAIP1, PSMC5, CTSD, EMP1, VDAC3, COL5A1, LMOD2, IDH2, ATP5IF1, HR, ZER1, RPL32, ECPAS, GATAD2A, HJV, ECM1, IPO7, EMG1, GET3, PTPN21, RPL12, FBXO32, RAN, IPO9, DHRS7C, BCKDK, SCRIB, EIF3I, AKT1S1, KCTD2, ATP5MF, ELMOD3, SQSTM1, CAND2, FKBP4, SEMA4D, COL4A1, MYBPC2, TUBGCP2, VAT1, RPL19, ANK1, PUF60, FAM162A, UBE2D3, SACS, RPS16, TPI1, MIDN, TPM1, KLHL41, PCBP1, DYSF, GRK2, JPH2, MYADM, CAPN2, CAPN1, ATG9A, NSD1, CLIC5, ASB2, ATP5PB, EIF4G1, HIF1AN, PDLIM5, ANXA6, PHKB, RPLP2, UQCR10, CARNS1, RPL7A, SCN4B, RPL17, LRRC2, NFIC, MPC1, ETF1, ARAF, CUL4A, PTDSS1, DIAPH1, SLC37A4, EIF3D, VLDLR, RPS3A, RPL14, GYS1, SLC43A2, CHD4, SLC25A4, PTGIS, PGP, WDR1, EEF2, ULK1, CLPTM1, DYRK1B, PARK7, GNAI2, APOBEC2, OGDH, DUSP26, FOXK2, BGN, CSF1R, FOSL2, EHD2, NPEPPS, NDUFS3, RPS23, FLNA, JAK1, CENPB, CACNA1S, MBNL1, MMP2, ACTN3, TCEA3, SPEG, TRIB1, USP5, BAP1, PLEKHM2, KEAP1, SUPT6H, KCNJ11, SMTNL1, RNF10, TESK1, BNIP3, CRKL, EEF1G, RPS3, LDHA, VDAC1, EIF2S2, TIMP2, KPNA1, ZRANB1, RXRA, RPLP0, HCN2, ATP5MC2, ADCY2, CD163, KY, CFL1, RPL4, ATF4, PSMD2, AP2M1, UBXN6, UBQLN1, ATP5MG, EIF5, RPL35A, CKM, RPL35, EIF3G, GDI2, SERPINF1, RABEP1, RPL34, RABL6, EIF5A, AKR1B1, COPS7A, ACYP2, PGM1, THBS1, UBE3B, UBTD1, COX7A1, FLOT1, RPS2, NCOR2, ANK2, KCMF1, TNNI1, ILK, COL3A1, SAMD4A, NEK9, NFIX, ACO2, ENO3, EPN1, USP24, PPDPF, CAMK2A, MOB2, GABARAP, GPS1, PSMB5, CRYAB, GRB10, ANXA2, PRPS1, NDUFA5, ATP6V1E1, LIMK1, ATP5F1C, GGA1, TEAD1, HUWE1, WWP1, CMYA5, ZC3H11A, RAB3GAP2, PIGC, NPLOC4, MRPL28, RPL39, SPARC, MAF1, GPR157, NDUFB8, FTH1, CDIP1, PPP3CB, EEF1A1, RPS6, TMEM38A, PFKFB1, CTSB, COX7C, CAPZA2, TIMM8B, VPS4A, ENO1, SVIL, PABPC4, FAU, SNRPB, PROB1, GSN, FEM1A, SHISA4, TEX2, CD74, SNTA1, ALDOA, CRAT, PCBP2, SZRD1, NRBP1, RPL36, POMGNT1, GYG1, ATP5PO, PRKAR2A, RAD23A, TLN2, TTN, EIF1AY, RPS27A, SRPRA, HOMER3, CCT3, ZC3H10, PPP3CC, KCNJ12, ASB16, PSMD11, ZNF358, ATP5PD, CDH13, TMSB4X, FXR2, SLC25A3, PSMB6, CDC37, MYOZ3, NIPSNAP2, RPL11, REEP5, DCTN1, RILPL1, ACTA1, IGFN1, MYOM1, CASQ1, EIF4G2, NDUFB9, PACS2, CSDE1, PIP4K2B, TPT1, HSPA8, C4A, MAPKAPK2, CLTB, WDTC1, PLEC, COX5B, MFN2, RPSA, MBD3, PTK2, CCNYL1, BZW2, MYOM2, SLC25A11, SBDS, AMIGO1, ARIH2, XIRP2, CAVIN1, ARHGAP35, APOE, CD9, CHCHD10, RNF130, MLXIP, COX10, CAPZB, SMYD1, FLOT2, NAA10, SPP1, RPS8, GLUL, SAP18, ATP5F1D, IGF2, GPD1, RRAGA, ATP2A1, LARP1, ALPK3, PABPC1, SYPL2, PTP4A3, HSF1, SLC20A1, ANKRD23, NUDCD3, TMEM266, RAC1, RNF14, NDUFB10, ZZEF1, PHYH, NDUFS8, COPE, FUNDC2, ELN, DICER1, ABCF2, RAB11B, MAP1LC3B, XIRP1, TRIP12, EIF3F, AKAP9, FBLN1, HOXD8, FSTL1, PLCL2, STRN4, MYLK2, MAP2K2, CACNG1, PPP1R3A, TEAD4, RPS11, PSMB4, AARS1, COX6C, C1S, RAB7A, RBM38, RPS10, ECSIT, PRDX6, SSRP1, NAPA, ZNF628, HBS1L, CST3, NDST1, STAU1, YBX1, DBNDD2, PFDN1, NDUFA13, EMC3, DNAJA4, RNPEPL1, RPS20, ELOVL5, UBAP2, PHB2, PCMTD1, TNNI2, STUB1, KIAA2013, MAP7D1, COX6B1, FASN, NDUFV2, UBXN1, RPL18A, PPP1R3C, PSMC2, CTDSP1, DCTN4, PGAM2, UBAC1, EGLN1, EPN2, KLHDC3, MRPL45, RPL3L, RPL31, COXFA4, EIF4A2, RPS7, PSMC1, PACSIN3, MTOR, COPS3, HSP90AB1, PHB1, DNAJB6, PSAP, R3HDM2, MAZ, STX16, DCAF6, RPS28, VCP, PEX19, ATP5MC1, TUBA8, CD68, CYB5R1, CDC34, LRRC20, COL5A2, RPL5, EEF1D, MAP4, RALGAPA2, PFN1, PRKCA, PSMC3, CXCL12, LRRFIP1, SYNPO2L, POLG, MAPK6, ATN1, CHURC1, ANXA5, SRL, LRRC28, NUCB1, HIKESHI, GPI, NSFL1C, EPM2A, YWHAE, P4HB, LRRC39, DYNLRB1, RHOBTB2, PHKA1, SMG5, RAMP1, AHNAK, DUSP3, EEF1A2, STK40, VIM, FN1, ZNF768, PKNOX2, LUM, POLDIP2, SUCLG1, RTN2, STRADB, RPL8, RPL29, RPL37, PYGM, EHD1, CFDP1, USF2, RPS19, KIF1B, SLC25A25, FYCO1, GAPDH, YBX3, MSN, BLTP2, TXNDC15, ARHGEF10L, ARF1, EVI5L, AMOTL1, PTPA, TMEM259, SH3GLB1, TOMM22, BTF3, SYNGR2, PARD3, DES, COL1A1, AHCY, TRPC4AP, RPL37A, TIMP3, BAG3, SERPING1, PHKG1, EIF1, ADCY9, PSMA7, NFE2L1, PPP2R3A, FLII, RPS25, COL14A1, CSRP3, HADHA, GOLGA4, KIF1C, RPL27, BAG1, SCN1B, CAMTA2, ATP5F1B, CSRNP1, BOD1, UGP2, ARPC2, POLR1A, GMPR, ZBTB47, VARS1, CSNK2B, PINK1, NEXN, RACK1, USP25, COL6A3, SLC16A5, RPL10A, BAG6, THY1, DNAJB1, SAMM50, TMOD4, BANF1, THRA, NDUFA8, MYL11

Column: 40104_2018_297_MOESM3_ESM.xlsx-List_of_DEGs-AARS
Caption: total number of reads obtained are reported in Additional file 2. A total of 89**3**  Complete list of differentially expressed genes in each diet comparison. (XLSX 146 kb)
Genes (665): ATP5F1E, RPS3, RPL34, ANK2, RNF130, THBS1, PSMD2, SMTNL1, MBD3, RPS3A, SPP1, RPS27A, CTSD, COL5A1, WDR1, MYBPH, SMG5, STRADB, MYOM2, ANK1, RPL36, EIF2S2, HSPA8, ABCF1, COL14A1, SNTA1, SNU13, MYOZ1, TMOD4, CSRP3, UBXN1, NPLOC4, CAPN2, HSPA6, GSN, EEF2, PRKCA, GMPR, AGO4, DCTN1, ATP5IF1, RPL29, RPS6, CLTB, YWHAE, FLOT2, SCN1B, RPS7, TIMP2, GPR157, SERPING1, SMYD1, UGP2, CTSB, HCN2, PSMC4, ATP5F1B, BCL2L13, SYNGR2, TRPC4AP, VAT1, MYBPC2, NRDC, RPS5, NEK9, PRKAR2A, STK40, RPL10A, DYNLRB1, SPARC, MAZ, UBA1, AHCY, TUBA8, TFEB, CUL4A, AKT1S1, RAB3GAP2, USP25, KCNJ11, VDAC1, CST3, TNNC2, GPI, MSN, MAF1, CAND2, CYB5R1, SAMD4A, RPL8, RNF14, PIP4K2B, CCN1, POLG, RPL12, HIKESHI, SLC25A3, ELMOD3, HSF1, RPL10, CD68, RAN, ANXA6, ELOVL6, ABCF2, MFN2, RABL6, PKM, PPP1R3A, SVIL, NDUFB8, MRPL37, SCD, ALPK3, RAD23A, ATP5F1D, PEBP4, WDTC1, CAMTA2, SQSTM1, UBE3B, RPL5, GGA1, USP24, FCGRT, CDH13, PTDSS1, EPN1, RBM38, GATAD2A, TECR, KLHDC3, STX16, MMP2, STK25, NAA10, MYO18B, LAPTM5, NDUFB9, CFDP1, SH3GLB1, PSAP, MAP2K2, RPS11, PKNOX2, ECSIT, ARF1, PCMTD1, KLHL41, COL5A2, RPL35, VARS1, CFL1, WWP1, RTN2, PPM1A, HBS1L, RPS18, PSMB4, VAPA, IDH2, LMOD2, SLC20A1, MAPRE3, BLTP2, PAIP1, CKM, ACTN3, SBDS, RPL26, CDIP1, HADHA, FAU, RPL13A, MYL11, NEXN, SUPT6H, COPS3, CLIC5, PPP3R1, PACS2, PHKB, TMEM266, PABPC1, C4A, SAP18, RPL17, LRRFIP1, CCT3, FLNA, EIF3B, CRKL, GRB10, PEX19, USF2, EEF1A2, EMP1, FAM162A, RACK1, COL6A3, MAP7D1, TUBA4A, FLOT1, RXRA, REEP5, RPS2, MYL1, HIF1AN, NDUFA13, RILPL1, DHRS7C, RPL11, CASQ1, MRPL45, COX5B, PHB1, GLUL, TEAD4, RPL37A, TIMM8B, ATP5MG, TIMP3, ADCY9, ULK1, TNNI2, TESK1, ARIH2, TRIP12, JAK1, GPD1, PLEC, ATP5F1C, ARHGEF10L, PSMA7, RAC1, FKBP4, BANF1, EPM2A, NUDCD3, ETF1, DOT1L, SLC25A4, POLR1A, PARK7, CACNA1S, CLPTM1, SACS, RPSA, TPT1, EIF3D, PSMC2, IPO13, SERPINH1, DCTN4, NES, POMGNT1, RNPEPL1, ATP5PO, THY1, KIF1C, RPL3L, DCN, COX6C, FOXK2, RPL21, PHB2, COPE, CSF1R, MBNL1, DNAJA4, EIF5A, PARD3, TNIP1, KEAP1, OPTN, POLR3D, RPS8, BOD1, ELN, SLC16A5, CRYAB, COL3A1, KY, HR, COX7C, PTP4A3, ZNF106, MIDN, GOT2, UBAC1, HDLBP, RAMP1, SRPRA, EHD2, MYH7B, EIF4G1, RPS23, RPS10, CSDE1, THRA, RPL18A, UBQLN1, MICOS10, HUWE1, RPL32, EIF4G2, TLN2, TEX261, TEX2, SAMM50, TEAD1, BCKDK, FOSL2, PPP3CC, ELOVL5, JTB, CMYA5, EIF1, DCAF6, RPL19, BAP1, DUSP3, RPL9, CENPB, COX7A1, PYGM, DNAJB1, AK1, CDC34, GAPDH, PSMC3, PLEKHM2, PCBP1, CSRNP1, CD9, PSMB5, RPS28, LIMK1, C1S, KCMF1, ZNF768, EEF1A1, EPN2, BAG1, RALGAPA2, PSMB6, RABEP1, ADCY2, RPS25, LRRC39, NRBP1, ATN1, RAB7A, ACYP2, PHYH, BTBD6, CASTOR2, MYOZ3, GYG1, BAG6, RPL31, ATG9A, RPLP0, TPM1, RPL39, IGF2, DYRK1B, RYR1, COL1A1, STRN4, EGLN1, BAG3, NDUFS8, EIF5, CAPNS1, SNRPB, FUNDC2, NDUFS3, NDST1, FBLN1, TMEM259, ACO2, PGP, NAPA, IPO7, PSMC5, DIAPH1, MPC1, EMG1, RPL4, UBA52, RPS21, ZNF628, MTOR, COX10, APOBEC2, ASB2, DICER1, COPS7A, FASN, PTK2, FBXO31, TMEM9B, SCRIB, BTF3, AP2M1, PGAM2, COX6B1, VIM, PPP1R3C, DYSF, ZBTB47, PDLIM5, PTGIS, FRAS1, NUCB1, EEF1D, EIF3F, HDGF, LUM, BABAM1, ZNF358, SSRP1, BNIP3, ANKRD23, PPP2R3A, ZC3H10, LAMP1, CTDSP1, RPL13, UBB, MAP1LC3B, ILK, ATP5PD, EIF4B, XIRP2, DBNDD2, PDLIM7, ENO3, FBXO32, COL1A2, GET3, PSMD11, PFN1, MRPL17, FXR2, R3HDM2, RPS16, ATP2A1, RPL24, NDUFA5, TCEA3, ATP5MF, GOLGA4, HOMER3, OGDH, FKBP8, NFIC, USP5, DUSP26, GRK2, EIF3G, TMEM147, CD163, PRPS1, FLII, ATP6V1E1, SRL, NEURL1, IDH3A, DES, FN1, PSMC1, ASB16, ECM1, TNPO3, STAU1, RAPGEF1, RPL6, DEDD, FYCO1, ATP5PB, PCBP2, KPNA1, MLXIP, HJV, MYLK2, MAPKAPK2, CCNYL1, MRPL28, AHNAK, CRAT, E2F6, NFIX, CARNS1, XIRP1, SERPINF1, TXNDC15, PUF60, PFDN1, RPLP2, LRRC42, COXFA4, GDI2, NDUFA8, TNNI1, CSNK2B, KARS1, ATF4, P2RX5, EIF4A2, ATP5MC2, MDM2, ZZEF1, ZC3H11A, VLDLR, MAPK6, MOB2, UBAP2, APP, NIPSNAP2, BZW2, PLCL2, NPEPPS, SHISA4, CCT7, SPEG, RRAGA, CHURC1, TOMM22, CHCHD10, TTN, APOE, SLC25A11, EVI5L, DENND4B, PFKFB1, EEF1G, CXCL12, RPL14, ANXA2, NSFL1C, TUBGCP2, VPS4A, RPL27, CAVIN1, AKR1B1, RHOBTB2, STUB1, TPI1, SLC25A25, EHD1, ARPC2, LRRC28, SLC37A4, TMSB4X, CAPN1, SEMA4D, DNAJB6, AMOTL1, PRDX6, CAMK2A, ALDOA, GNAI2, MYOM1, PABPC4, LRRC2, RPS20, ZER1, NEK7, COQ9, COL4A1, TRIB1, CAPZB, PPDPF, FITM1, NSD1, KCNJ12, SYNPO2L, PTPN21, SLC43A2, SZRD1, RPL35A, LARP1, AMIGO1, RAF1, RAB11B, ANXA5, LDHA, ARAF, EIF1AY, VDAC3, ENO1, NCOR2, NDUFV2, ARID5B, MLF1, GABARAP, PGM1, STIP1, KIAA2013, SYNPO, TMEM38A, SYPL2, YBX1, IPO9, UBXN6, SUCLG1, PROB1, MYBBP1A, ADSS1, CAPZA2, MYADM, POLDIP2, MAP4, YBX3, HSP90AB1, KIF1B, RPL37, IGFN1, AKAP9, PHKG1, FSTL1, EEF1B2, KCTD2, PPP3CB, EIF3I, PTPA, PHKA1, CACNG1, NDUFB10, ATP5MC1, CACNB1, ZRANB1, RNF10, ATP1A1, PINK1, UBTD1, GPS1, NFE2L1, PIGC, LRRC20, FTH1, P4HB, UQCR10, GYS1, ECPAS, EMC3, ACTA1, VCP, FEM1A, CCDC80, UBE2D4, UBE2D3, CD74, ARHGAP35, CDC37, HOXD8, SCN4B, CHD4, BGN, RPS19, RPL7A, JPH2, PACSIN3

Column: 40104_2018_297_MOESM3_ESM.xlsx-List_of_DEGs_after_cut-off-ABCF2
Caption: total number of reads obtained are reported in Additional file 2. A total of 89**3**  Complete list of differentially expressed genes in each diet comparison. (XLSX 146 kb)
Genes (268): ATN1, ARHGAP35, MAP7D1, XIRP2, MRPL37, PCBP2, CST3, SPARC, HIF1AN, SPEG, PABPC1, C1S, ACYP2, SLC20A1, SBDS, BNIP3, ADCY9, ELOVL6, EEF1A1, COL14A1, MYBPH, MYOZ1, XIRP1, TEAD1, ANXA6, LRRC20, NEXN, RPL21, TNNI1, CFL1, DNAJA4, PGAM2, PCMTD1, FBXO32, CAVIN1, AHCY, VAT1, ELMOD3, CD9, MOB2, CCNYL1, CSRNP1, DIAPH1, PYGM, ZNF358, COL1A2, COL4A1, ATP5F1C, ARID5B, AMIGO1, HOMER3, SLC37A4, EEF1A2, FLNA, PEX19, PGM1, UBTD1, ATP1A1, COX10, MMP2, DOT1L, RAB11B, LRRC39, RPL34, PRKAR2A, PPDPF, ZC3H11A, HSPA6, GRB10, MYLK2, LUM, LMOD2, HCN2, MLF1, ZBTB47, TNIP1, NDUFS8, COL5A2, MIDN, EIF1AY, EPN1, SLC43A2, COX7A1, CSRP3, SCD, SCN4B, ANKRD23, MYH7B, DCN, ANXA5, HSF1, DNAJB1, THY1, CRYAB, ECM1, KY, ELN, LAPTM5, RHOBTB2, DES, THBS1, PKNOX2, SMYD1, ARAF, ATP5PD, IDH2, APOE, PHYH, KCNJ11, FSTL1, CMYA5, ZNF628, MBNL1, VARS1, APP, ARHGEF10L, PPP1R3A, ZZEF1, LIMK1, E2F6, BCKDK, NES, ZC3H10, FASN, KIAA2013, BAG3, DUSP3, COX6C, PDLIM7, CASTOR2, NFIX, CCDC80, ATP2A1, FBLN1, ANXA2, FBXO31, ACTA1, TIMP2, TEAD4, CTSB, LRRC42, POLG, EMG1, JTB, NUCB1, NDUFA13, KCNJ12, GATAD2A, PRKCA, PTGIS, DCTN1, SYNPO, SMTNL1, TIMM8B, DHRS7C, BOD1, MBD3, CAPZA2, EHD2, PRPS1, COL3A1, GGA1, MYO18B, BCL2L13, MAPK6, ATF4, CD74, ELOVL5, POMGNT1, EVI5L, UBAC1, EMP1, GNAI2, USP25, VIM, MAPKAPK2, MDM2, VLDLR, CSF1R, EMC3, SERPINH1, NEURL1, AKR1B1, CLTB, IGF2, PPP2R3A, NDUFA5, SCRIB, UBXN6, PDLIM5, NCOR2, DBNDD2, RBM38, CXCL12, SAP18, DUSP26, MYADM, GOLGA4, TUBGCP2, GSN, PTDSS1, COL5A1, FAM162A, PARD3, EPN2, BGN, REEP5, TMSB4X, RABEP1, GET3, C4A, SLC25A25, TIMP3, PEBP4, MSN, RNPEPL1, CFDP1, APOBEC2, RAMP1, NDUFB9, RPL3L, RXRA, POLR1A, FN1, COX5B, KEAP1, BTBD6, AKAP9, FITM1, TFEB, PPP1R3C, LRRC2, SHISA4, KIF1C, SERPING1, PLEKHM2, NAA10, WDTC1, CD68, GPR157, FRAS1, CAPN2, RALGAPA2, SPP1, TRIB1, RILPL1, CCN1, STK40, EEF1B2, COL6A3, CD163, TUBA8, PGP, ATP5F1E, ACTN3, IGFN1, COL1A1, HR, CENPB, POLR3D, STRN4, DYRK1B, MRPL17, CDH13, KIF1B, TMEM266, FEM1A, FOSL2
